Paper: PMC6347456
Source: Rummagene, which extracts columns of genes from supplementary tables. Genes are given as human symbols even where the study used another organism, and not in the table's order.

Column: pone.0211261.s001.xlsx-Table_S1-S1_Table_Forty_rare_SNHI-related_genes_used_in_this_study
Caption: deafness genes (14 autosomal dominant, 19 autosomal recessive, 6 autosomal dominant/recessive, and 1 X-linked; **S1 Table**)  The 40 rare SNHI-related genes examined in this study.(XLSX)  Click here for additional data file
Genes (40): ACTG1 CCDC50 CDH23 CLDN14 COCH COL11A2 CRYM DIAPH1 DSPP ESPN ESRRB EYA4 GJB6 GRHL2 GSDME KCNQ4 LHFPL5 MARVELD2 MYH14 MYH9 MYO15A MYO3A MYO6 MYO7A OTOA PCDH15 PJVK POU3F4 POU4F3 RDX SLC26A5 STRC TECTA TMC1 TMIE TMPRSS3 TRIOBP USH1C WFS1 WHRN
